Paper: PMC9035005
Source: Rummagene, which extracts columns of genes from supplementary tables. Genes are given as human symbols even where the study used another organism, and not in the table's order.

Column: 439_2021_2338_MOESM2_ESM.xlsx-All_variants-Gene
Caption: Supplementary file2 (XLSX 102 KB)
Genes (119): ABHD12, ADCY1, ADGRV1, AIFM1, ALMS1, ATP6V1B1, BDP1, BSND, CABP2, CACNA1D, CCDC50, CD164, CDC14A, CDH23, CHD7, CLDN14, CLIC5, CLPP, CLRN1, COCH, COL11A1, COL11A2, COL2A1, COL4A3, COL4A4, COL4A6, DCDC2, DIAPH1, DIAPH3, DNMT1, DSPP, EDN3, EDNRB, EPS8, ESPN, ESRRB, EYA1, EYA4, FGF3, FGFR1, FGFR3, FOXI1, GIPC3, GJB2, GJB3, GJB6, GPSM2, GSDME, HARS1, HARS2, HGF, HOMER2, HSD17B4, ILDR1, KARS1, KCNE1, KCNJ10, KCNQ1, KCNQ4, LARS2, LRTOMT, MARVELD2, MCM2, MITF, MSRB3, MYH14, MYH9, MYO15A, MYO1C, MYO3A, MYO6, MYO7A, NLRP3, OPA1, OSBPL2, OTOA, OTOF, OTOG, OTOGL, P2RX2, PAX3, PCDH15, PDZD7, PJVK, PNPT1, POLR1D, POU4F3, PTPRQ, RDX, RIPOR2, S1PR2, SEMA3E, SERPINB6, SIX1, SIX5, SLC26A4, SLC26A5, SLC33A1, SLITRK6, SOX10, STRC, SYNE4, TBC1D24, TBX1, TCOF1, TECTA, TJP2, TMC1, TMIE, TMPRSS3, TNC, TPRN, TRIOBP, TSPEAR, USH1C, USH1G, USH2A, WFS1, WHRN
